Paper: PMC3603352
Gene lists read by software from the paper's tables and supplementary files (Rummagene). Names were converted to human gene symbols, whatever the organism studied; row order is not kept.

Column: v1.xml-Table_1-Human_ortholog
Genes (12): ARRDC1 ATP5PB CSRNP1 DNAJB6 FAM78B INSR MAT2A MRPS18B RXRA SNCG VAPA XPO7
